Paper: PMC9217105
Gene lists read by software from the paper's tables and supplementary files (Rummagene). Names were converted to human gene symbols, whatever the organism studied; row order is not kept.

Column: CTM2-12-e942-s003.xlsx-Supplementary_Table_S7c-Supplementary_Table_S7c_Overlap_gene_list; CTM2-12-e942-s003.xlsx-Supplementary_Table_S7c-Unnamed_1
Caption: analyses revealed that the genes affected are involved in inflammation (Figure 3D,E and Tables **S6**)  Supporting Information  Click here for additional data file
Genes (23): ASPM, C1GALT1C1, CDC6, CSGALNACT1, EIF2AK3, FTO, HSP90B1, IFI44L, ISOC2, JMY, KAT6B, LRFN4, MRPS24, MT1X, MYPN, NR4A2, OAS1, OSGIN1, PMAIP1, SLC3A2, SMAD6, SOCS1, TMEM50B

Column: CTM2-12-e942-s004.docx-3-Gene
Caption: to kidney histology and used this to analyse kidney biopsies (Figure 1A and Table **S1**)  Supporting Information  Click here for additional data file
Genes (11): ALKBH5, FTO, HNRNPA2B1, METTL14, METTL3, MYC, SOCS1, WTAP, YTHDC2, YTHDF1, YTHDF2
